Paper: PMC4735456
Gene lists read by software from the paper's tables and supplementary files (Rummagene). Names were converted to human gene symbols, whatever the organism studied; row order is not kept.

Column: pgen.1005829.s002.docx-0-Genes
Caption: data of the three affected members revealed ~60 functionally significant variants in CMT-related genes (**S2 Table**)  Functionally significant variants observed in CMT causative genes in the patients of the FC183 CMT1 family.(DOCX)  Click here for additional data file
Genes (24): FIG4, WNK1, PLEKHG5, DNMT1, HK1, DNM2, IGHMBP2, SBF2, DYNC1H1, MTMR2, SEPTIN9, SCN9A, OPA1, ATP7A, ARHGEF10, CTDP1, PRX, SETX, LRSAM1, RETREG1, ELP1, DST, DHTKD1, HADHB
